Paper: PMC10060527
Source: Rummagene, which extracts columns of genes from supplementary tables. Genes are given as human symbols even where the study used another organism, and not in the table's order.

Column: fimmu-14-1126497.nxml--Key_TFs
Caption: database ( Figure 6 ). Detailed information of the 12 TFs is shown in **Table 3**  Key transcriptional factors (TFs) of hub genesRELANFKB1STAT3STAT1STAT4NFKBIARELERGETS2CEBPAHDAC1JUN
Genes (12): STAT4, RELA, NFKB1, STAT3, HDAC1, ERG, ETS2, JUN, NFKBIA, REL, STAT1, CEBPA
